Source: Rummagene, which extracts columns of genes from supplementary tables. Genes are given as human symbols even where the study used another organism, and not in the table's order.

Genes (25): FBXL5, IMP3, F2, P3H2, KRT1, UQCRC2, SCN2A, PLAU, HMOX1, SNX14, RBIS, RPL38, RIPOR3, CXCL8, H1-7, TEX2, CELF1, ACTN2, IFITM1, C22orf31, TCIRG1, WRN, VTN, CPN2, BRD9
Column: fmicb-09-03025.nxml--Gene_name
Caption: Our data from iTRAQ indicated that a total of 61**4**  Differentially expressed proteins quantified by iTRAQ strategy in IPEC-J2 cellsTCIRG1PLAUHMOX1PAD I6UQCRC2HBAIFITM1F2CELF1VTNH1FNTBRD9CXCL8IMP3ACTN2KRT1FBXL5BC02C22orf31TEX2WRNRIPOR3IZUM03RPL38CPN2P3H2C8orf59SNX14

Paper: PMC6297174
